Paper: PMC11724663
Source: Rummagene, which extracts columns of genes from supplementary tables. Genes are given as human symbols even where the study used another organism, and not in the table's order.

Column: ijn-20-267.nxml-Table_3-Independent_variables_Dependent_variables
Genes (8): F10, F8, F2, F5, F7, F9, F3, ATP5PF
